Gene lists read by software from the paper's tables and supplementary files (Rummagene). Names were converted to human gene symbols, whatever the organism studied; row order is not kept.

Genes (1956): AADAT AAGAB AAK1 AARSD1 AATF ABCA2 ABCA6 ABCB11 ABCC2 ABCC4 ABCC6 ABCF1 ABCG2 ABCG5 ABI1 ABLIM1 ABLIM3 ACACA ACACB ACBD4 ACBD5 ACIN1 ACKR5 ACLY ACOT9 ACSL1 ACSS2 ACTB ADAM17 ADCY6 ADD1 ADD3 ADGRL2 ADH1A ADNP ADRA1B AFDN AFF4 AFMID AFTPH AGFG1 AGTPBP1 AHCTF1 AHDC1 AHSG AIF1 AIFM1 AIMP1 AKAP1 AKAP11 AKAP12 AKAP13 AKAP17A AKAP8 AKAP9 AKR7A2 AKT1 AKT1S1 ALDH1L1 ALDH1L2 ALDOB ALKBH5 ALPL ALS2 AMBP AMPD2 ANAPC4 ANKRD11 ANKRD17 AP3D1 APC APEH APEX1 APLF APOA5 APOE APRT AQP9 ARAF ARFGAP2 ARFGAP3 ARFGEF1 ARFGEF2 ARFIP1 ARG1 ARHGAP1 ARHGAP12 ARHGAP17 ARHGAP21 ARHGAP25 ARHGAP27 ARHGAP31 ARHGAP32 ARHGAP35 ARHGAP39 ARHGAP42 ARHGAP45 ARHGAP5 ARHGAP6 ARHGDIA ARHGEF1 ARHGEF10L ARHGEF11 ARHGEF12 ARHGEF18 ARHGEF2 ARHGEF26 ARHGEF7 ARID1A ARID1B ARID4B ARL6IP4 ARMC10 ARPP19 ARRB1 ARVCF AS3MT ASAP1 ASGR2 ASPSCR1 ASS1 ATF2 ATF6B ATF7 ATF7IP ATG16L1 ATG2A ATG9A ATN1 ATP11C ATP13A1 ATP2A2 ATP5PF ATP6V0A2 ATP7A ATP7B ATP8A1 ATRX ATXN1 ATXN1L ATXN2 ATXN2L AUP1 AVEN BABAM1 BACH1 BAD BAG3 BAG4 BAG5 BAG6 BAHD1 BAIAP2 BAIAP2L1 BAP1 BASP1 BAZ1A BAZ1B BBX BCKDHA BCKDK BCL2L11 BCL2L12 BCL2L13 BCL6 BCL7B BCL7C BCL9 BCL9L BCLAF1 BCOR BCR BET1 BHLHE40 BICD2 BICRA BIN1 BIN2 BIRC6 BLOC1S3 BLOC1S4 BLTP3A BMF BMP2K BMPR2 BMS1 BNIP3 BNIP3L BOD1L1 BOLA1 BOP1 BORCS5 BORCS8 BRAF BRAP BRCA1 BRD1 BRD2 BRD3 BRD4 BRD7 BRD8 BRD9 BRF1 BRPF3 BSDC1 BSG BTBD8 BTF3 BUD13 C2CD2 C2CD2L C2CD5 CA3 CAAP1 CABP2 CACTIN CAD CALD1 CALM2 CALU CAMKK2 CAMSAP1 CAMSAP2 CAMSAP3 CANX CAPRIN1 CAPRIN2 CAPZA2 CAPZB CARD9 CARHSP1 CARS1 CASC3 CASKIN2 CASP12 CASP9 CAST CAT CATSPERD CAVIN1 CAVIN2 CAVIN3 CBX5 CC2D1A CCAR2 CCDC102A CCDC12 CCDC125 CCDC183 CCDC25 CCDC43 CCDC6 CCDC86 CCDC91 CCDC97 CCM2 CCM2L CCNF CCNK CCNL1 CCNT2 CCNY CCNYL1 CCPG1 CCS CD163 CD2AP CD2BP2 CD44 CDC23 CDC26 CDC42BPA CDC42BPB CDC42EP1 CDC42EP2 CDC42EP4 CDC5L CDCA2 CDK11B CDK12 CDK13 CDK16 CDK18 CDK2 CDKN1A CDKN1B CDKN2AIP CDS2 CDV3 CEACAM1 CEBPB CEBPZ CECR2 CENPA CEP131 CEP170 CEP170B CEP350 CERS2 CERT1 CETN2 CFDP1 CFL1 CFL2 CGN CGNL1 CHAMP1 CHCHD2 CHD1 CHD2 CHD3 CHD4 CHD6 CHD7 CHD8 CHERP CHMP2B CHMP3 CHRAC1 CIC CIRSR CLASP1 CLASP2 CLDN14 CLDN3 CLINT1 CLIP1 CLK1 CLMN CLNS1A CLOCK CLUH CMTR1 CNBP CNNM3 CNOT12 CNOT4 CNPY3 COBL COBLL1 COIL COMT COPA COPB2 COQ9 CORO7 CPD CPEB2 CPEB3 CPEB4 CPOX CPS1 CPSF2 CR1L CREBBP CREM CRK CRTC2 CRTC3 CRY1 CSNK1D CSNK1G1 CSRP1 CSTF2 CSTF2T CTDSPL2 CTH CTIF CTNNA1 CTNNB1 CTNNBL1 CTNND1 CTPS2 CTR9 CTTN CTTNBP2NL CUL4B CXADR DAB2 DAB2IP DAP DAPK1 DAPK2 DAPL1 DAXX DBI DBN1 DBNDD2 DBNL DBR1 DCAF11 DCAF5 DCAF6 DCAF8 DCLK1 DCP1A DCUN1D4 DDAH1 DDB2 DDHD1 DDI2 DDT DDX10 DDX20 DDX21 DDX24 DDX3Y DDX41 DDX42 DDX46 DDX47 DDX54 DEK DENND1A DENND1B DENND2B DENND4A DENND4C DENND5B DEPTOR DGAT1 DGCR8 DGKQ DHRS13 DHX16 DHX8 DIAPH1 DIDO1 DIS3L2 DKC1 DLC1 DLG1 DLGAP4 DMD DMTN DMXL2 DNAJA2 DNAJB12 DNAJB2 DNAJC1 DNAJC2 DNAJC21 DNAJC5 DNM1L DNMT3A DNMT3B DNPH1 DNTTIP2 DOCK1 DOCK4 DOCK5 DOCK7 DOT1L DPF2 DPYS DPYSL3 DSC2 DSG2 DSP DST DSTN DTD1 DTX3L DUSP6 DVL1 DYNC1I2 DYNC1LI1 DYNC1LI2 DYRK1B EAF1 EAPP EBAG9 EDAR EDC3 EDC4 EEF1B2 EEF1D EEF2 EEF2K EEPD1 EFHD2 EGFR EHBP1 EHMT2 EI24 EIF1AD EIF2B5 EIF2S2 EIF3B EIF3C EIF3F EIF3G EIF3J EIF4B EIF4EBP1 EIF4EBP2 EIF4ENIF1 EIF4G2 EIF4G3 EIF5 EIF5B EIF6 ELOA ELP1 EMC4 EMCN EMD EML3 ENO1 ENPP1 ENPP3 ENTR1 EP300 EP400 EPB41 EPB41L1 EPB41L2 EPHX1 EPN1 EPN2 EPRS1 EPS15 EPS15L1 EPS8L2 ERBB3 ERBIN ERC1 ERCC5 ERCC6 ERCC6L2 ERF ERICH5 ERRFI1 ESF1 ESRRA ESS2 ESYT2 ETFDH ETHE1 ETV3 ETV6 EVA1A EVA1B EVPL EXOC1 EXOC4 EXOSC5 EXOSC9 EXPH5 F11R FABP1 FADD FAH FAM114A1 FAM117B FAM120A FAM135A FAM177A1 FAM193A FAM219A FAM234A FAM53C FARP1 FARP2 FASN FAT2 FBN1 FBP1 FBXW9 FCF1 FCGR2B FCHO2 FCHSD2 FEZ2 FGD3 FGD4 FGD5 FHIP1B FILIP1L FIP1L1 FKBP15 FKBP1A FLI1 FLNA FLNB FN1 FNBP1 FNBP1L FNBP4 FOS FOXA1 FOXA2 FOXJ2 FOXK1 FOXN3 FOXO1 FRA10AC1 FRMD4B FRYL FTH1 FTO FTSJ3 FUBP1 FUNDC1 FXR1 FXR2 FXYD1 FYB1 FYCO1 G3BP1 G3BP2 GAB1 GAK GAPDH GAPVD1 GAS2 GATA4 GATA6 GATAD2A GATAD2B GBF1 GCFC2 GCGR GCM2 GDA GEMIN5 GFPT1 GIGYF1 GIGYF2 GIT1 GIT2 GJB1 GKAP1 GLCCI1 GLCE GLE1 GLUD1 GLYR1 GMIP GNG12 GNL1 GOLGA2 GOLGA3 GOLGA4 GOLGA5 GOLGB1 GOLIM4 GOLM1 GORASP1 GORASP2 GP1BA GPALPP1 GPAM GPATCH2 GPATCH2L GPATCH8 GPHN GPKOW GPN1 GPRIN3 GPS1 GPSM1 GPSM2 GPSM3 GPX1 GRAMD1C GRAMD2B GRAMD4 GRB14 GRIPAP1 GRK2 GRWD1 GSE1 GSK3A GSTA2 GSTM1 GSTM2 GSTT2 GSTZ1 GTF2F1 GTF3C2 GTPBP1 GYS2 H1-1 H1-5 HAAO HABP4 HAL HAO1 HARS1 HARS2 HBS1L HCFC1 HDAC1 HDAC2 HDAC6 HDGF HDGFL2 HDGFL3 HDLBP HEBP1 HELZ HEXIM1 HEXIM2 HIRIP3 HIVEP1 HMG20A HMGCS2 HMGN5 HMGXB4 HMOX1 HNF1A HNF1B HNF4A HNRNPA1 HNRNPA2B1 HNRNPA3 HNRNPAB HNRNPC HNRNPH1 HNRNPK HNRNPLL HNRNPU HNRNPUL1 HNRNPUL2 HOMER3 HP1BP3 HPD HSD11B1 HSD17B13 HSF1 HSP90AA1 HSP90AB1 HSP90B1 HSPA12A HSPA12B HSPA4 HSPA5 HSPB1 HSPBP1 HSPH1 HTATSF1 HTT HYCC1 HYPK IBTK ICE1 IER3 IFIH1 IFNAR2 IFT54 IGF2R IGFBP1 IGSF5 IKBKB IKBKG IL15RA IL6ST ILF3 INCENP INF2 INHBC INPP5D INPP5F INSR INTS12 INTS13 INTS3 IQGAP2 IRF2BP1 IRF2BP2 IRF2BPL IRF6 IRF9 IRS1 IRS2 ISY1 ISYNA1 ITPKB ITPRID2 ITSN1 ITSN2 IWS1 JMJD1C JPT1 JUN JUNB JUND KALRN KANK1 KANK2 KANK3 KANK4 KAT7 KAT8 KCMF1 KDM1A KDM2B KDR KHDRBS1 KHSRP KIAA1217 KIDINS220 KIF13B KIF1B KIF1C KIF3A KIF5B KLC1 KLC2 KLC3 KLC4 KLF12 KLF3 KLHDC7A KLRG2 KNOP1 KPNA2 KPNA3 KRT18 KRT8 KTN1 L3MBTL2 LAMTOR1 LAP3 LARP1 LARP1B LARP4B LARP7 LATS1 LBH LCOR LCP1 LDLRAP1 LEMD2 LEMD3 LENG1 LENG8 LEO1 LGALSL LIG1 LIMA1 LIMCH1 LIMD1 LIN37 LLGL2 LMNA LMNB1 LMNB2 LMO7 LMTK2 LPIN2 LPIN3 LPXN LRBA LRCH4 LRP1 LRRC40 LRRC47 LRRFIP1 LRRFIP2 LSM14A LSP1 LSR LST1 LTBP4 LTV1 LUZP1 LYSMD1 LYSMD3 LYST M6PR MACF1 MACO1 MACROH2A1 MAGI1 MAGI3 MAGIX MAK16 MAML1 MAN2A1 MAP1B MAP1S MAP2 MAP2K1 MAP2K2 MAP3K1 MAP3K11 MAP3K3 MAP3K5 MAP3K7 MAP4 MAP4K5 MAP6 MAP7 MAP7D1 MAP9 MAPK1 MAPK14 MAPK3 MAPT MARCKS MARCKSL1 MARK3 MAST2 MAST4 MATR3 MAVS MAX MBD2 MBD6 MBP MCM2 MCM3 MCM4 MCRIP1 MCRIP2 MDC1 MDN1 MEAF6 MECP2 MED1 MED13 MED14 MED19 MED24 MED26 MEF2A MEF2C MEF2D METTL22 METTL27 MIA2 MICAL3 MICALL1 MID1IP1 MIDEAS MIEF1 MIEF2 MIER1 MINDY1 MINDY2 MINK1 MKI67 MLF2 MLLT10 MLX MLXIPL MOB1B MON1A MON2 MORC2 MOSPD2 MPDZ MPHOSPH10 MPHOSPH8 MPLKIP MPRIP MRE11 MREG MRI1 MRPL12 MSL3 MTA1 MTDH MTFR1L MTMR1 MTMR12 MTMR2 MTSS1 MTX3 MXRA7 MYBBP1A MYC MYCT1 MYH10 MYH11 MYH14 MYL12B MYLK MYLK2 MYO18A MYO9B NAA30 NAB1 NACA NADK NAF1 NAGK NAGS NAP1L4 NAV1 NAV2 NCBP1 NCK1 NCOA1 NCOA2 NCOA5 NCOR1 NCOR2 NDEL1 NDRG1 NDRG2 NDRG3 NDUFV3 NECTIN1 NEDD4L NEK1 NEK4 NELFA NELFB NELFE NEMF NEO1 NEXN NFATC2IP NFATC3 NFIA NFIB NFIC NFIL3 NFIX NFKBIZ NFX1 NFYA NGDN NGEF NHERF1 NIBAN1 NIFK NKAP NKTR NLRP1 NMD3 NME1 NMNAT1 NMT1 NOL3 NOLC1 NOP14 NOP2 NOP56 NOP58 NOS3 NPAT NPM1 NPM3 NPW NR2F6 NR3C1 NR3C2 NRBP1 NRBP2 NRDC NRIP1 NRP2 NSD1 NSD3 NSFL1C NSRP1 NSUN2 NT5C2 NUBP1 NUCB1 NUCB2 NUCKS1 NUCLEOLIN NUFIP1 NUMA1 NUMB NUP153 NUP188 NUP214 NUP35 NUP50 NUP85 NUP98 NVL OCIAD1 OCLN OGFR OGFRL1 OPTN OSBP OSBPL11 OSBPL9 OSTF1 OSTM1 OTUD4 OTUD5 OXR1 P2RY2 PA2G4 PABIR1 PABPN1 PACSIN2 PACSIN3 PAFAH1B2 PAG1 PAGR1 PAK1 PAK2 PALLD PALM PALM2AKAP2 PALMD PARD3 PARD3B PARG PARP14 PATJ PATL1 PAXBP1 PBLD PBRM1 PBXIP1 PCBP2 PCDH1 PCDH12 PCDH18 PCDHGA12 PCF11 PCIF1 PCM1 PCMTD1 PCNP PCNX3 PCYT1A PDAP1 PDCD11 PDCD4 PDCD6IP PDCL PDCL3 PDE3B PDE4D PDE8A PDHA1 PDIA6 PDLIM1 PDLIM2 PDLIM4 PDLIM5 PDPK1 PDS5A PDS5B PDXDC1 PDZD8 PDZK1 PEA15 PEAK1 PELP1 PER2 PEX1 PEX14 PFDN4 PFKFB1 PGAM1 PGAM2 PGD PGK1 PGLS PGM1 PGM3 PGRMC1 PGRMC2 PHACTR4 PHAX PHC3 PHF10 PHF12 PHF14 PHF2 PHF20L1 PHF3 PHF8 PHKA1 PHKB PHLDB1 PHLDB2 PHRF1 PHYHD1 PI4K2A PI4KA PI4KB PIAS1 PID1 PIGO PIGR PIK3AP1 PIK3C2A PIKFYVE PINX1 PIP4P2 PIP5K1C PITPNM1 PJA2 PKIG PKN2 PKP3 PKP4 PLA2G4A PLCB2 PLCB3 PLCB4 PLCL2 PLEC PLEKHA5 PLEKHA8 PLEKHF2 PLEKHG3 PLEKHM1 PLEKHO2 PLXNA2 PML PNISR PNKP PNN PNPLA7 PNPO POLD3 POLDIP3 POLE3 POLR2A POLR3GL POM121 PPAN PPFIA1 PPFIBP1 PPFIBP2 PPHLN1 PPIG PPL PPM1B PPM1H PPP1R10 PPP1R11 PPP1R12A PPP1R12B PPP1R13L PPP1R14A PPP1R1B PPP1R2 PPP1R3D PPP1R7 PPP1R9B PPP2R5C PPP4R2 PPP4R3A PPP6R1 PPP6R2 PPP6R3 PPWD1 PRAM1 PRCC PRDM2 PRDX1 PRDX6 PRKAA1 PRKAA2 PRKAB1 PRKACA PRKAG2 PRKAR1A PRKAR2A PRKCD PRKCSH PRKD2 PRKD3 PRKRA PROSER2 PROX1 PRP4K PRPF38A PRPF40B PRRC2A PRRC2B PSD3 PSD4 PSEN1 PSIP1 PSMA3 PSMC3 PSMD1 PSMD11 PSMD2 PSMD4 PSMF1 PSPC1 PTDSS2 PTGES3 PTK2 PTMA PTMS PTPN12 PTPN2 PTPN21 PTPN23 PTPN4 PTPRJ PTTG1 PUM2 PURB PUS7 PWP1 PWWP2A PXN PYGO2 R3HDM1 R3HDM2 RAB11FIP1 RAB11FIP2 RAB11FIP3 RAB3IL1 RABEP1 RABEP2 RABL6 RAD21 RAD23B RAD54L2 RAF1 RAI14 RALBP1 RALGAPA2 RALGPS2 RALY RANBP10 RANBP2 RANBP3 RAP1GAP2 RAPGEF1 RAPGEF6 RAPH1 RASAL2 RASGRP2 RAVER1 RBBP6 RBM10 RBM12 RBM15 RBM17 RBM25 RBM26 RBM33 RBM39 RBM42 RBM5 RBM6 RBM7 RBM8A RBSN RCOR1 RCSD1 RECQL REEP3 REEP4 REEP6 REM2 RER1 RERE REST RETREG2 RETREG3 REXO1 RFC1 RFFL RGN RGS18 RHBDF2 RIC8A RICTOR RIN3 RING1 RIOK2 RIOK3 RIOX1 RIPK1 RIPK2 RIPOR1 RLIM RMDN2 RMDN3 RNF187 RNF20 RNF4 RNFT2 RNH1 RNMT RPAP2 RPAP3 RPL34 RPLP0 RPLP1 RPLP2 RPRD1A RPRD1B RPS6 RPS6KA1 RPS6KA4 RPS6KB1 RPS6KC1 RPTOR RRAGC RRAS2 RRBP1 RREB1 RRP15 RRP1B RRP9 RSF1 RSRC2 RTKN RTN1 RTN3 RTN4 RTP3 RTP4 RUFY1 RUSC2 RXRA RYBP SACK1H SAFB SALL1 SALL2 SAMD4A SAMHD1 SAP130 SAP30BP SARNP SART1 SART3 SASH1 SASH3 SAXO6 SBF1 SBNO1 SCAF1 SCAF11 SCAF4 SCAF8 SCAMP3 SCAP SCCPDH SCFD1 SCP2 SCRIB SCYL3 SDCCAG8 SDF4 SDHAF4 SEC13 SEC14L2 SEC16A SEC16B SEC22B SEC31A SEC61B SEC62 SECISBP2 SECISBP2L SEMA4G SENP7 SEPSECS SERBP1 SET SETD1B SETD2 SF1 SF3A1 SF3A3 SF3B1 SF3B2 SFSWAP SGK2 SGPP1 SGTA SH3BP2 SH3BP5 SH3BP5L SH3D19 SH3GL1 SH3PXD2A SH3RF1 SHANK2 SHANK3 SHB SHROOM1 SHROOM2 SHROOM3 SIGIRR SIK3 SIN3A SIPA1 SIPA1L1 SIPA1L2 SKAP2 SKIC2 SLAIN2 SLC11A1 SLC12A2 SLC12A7 SLC15A4 SLC16A1 SLC16A10 SLC16A4 SLC20A2 SLC22A5 SLC25A46 SLC26A1 SLC2A2 SLC33A1 SLC38A10 SLC38A3 SLC38A4 SLC43A2 SLC4A1AP SLC4A2 SLC4A4 SLC66A2 SLC6A12 SLC6A13 SLC7A2 SLC7A4 SLC7A6OS SLC9A1 SLC9A6 SLC9A9 SLCO2B1 SLIRP SLK SLTM SLX4 SMAGP SMAP2 SMARCA2 SMARCA5 SMARCAD1 SMARCC1 SMARCC2 SMC3 SMCR8 SMG9 SMIM1 SMIM13 SMIM24 SMN1 SMOC1 SNAP23 SNAP29 SNAPIN SNIP1 SNRNP200 SNRNP70 SNTA1 SNTB1 SNTB2 SNW1 SNX1 SNX11 SNX16 SNX17 SNX2 SNX24 SOD1 SON SORBS1 SORBS2 SORBS3 SORD SORT1 SOS1 SOWAHC SOX13 SOX5 SOX6 SP1 SPAG7 SPAG9 SPARCL1 SPAST SPATA13 SPECC1 SPECC1L SPEN SPG21 SPG7 SPN SPP1 SPR SPTA1 SPTAN1 SPTBN1 SQOR SQSTM1 SRC SREBF1 SRFBP1 SRGAP2 SRP14 SRP72 SRPK1 SRPK2 SRRM1 SRRM2 SRSF1 SRSF10 SRSF11 SRSF2 SRSF3 SRSF6 SRSF7 SRSF9 SRXN1 SSBP3 SSBP4 SSH1 SSH2 SSR3 SSRP1 SSX2IP STAB2 STARD10 STAT2 STBD1 STEAP3 STIM1 STIM2 STK11 STK24 STK3 STK4 STMN1 STRAP STRIP1 STRN STRN3 STRN4 STT3B STX17 STX2 STX4 STX8 SUB1 SUCLG2 SUCO SUDS3 SUGP1 SULT1B1 SUMO1 SUPT20H SUPT3H SUPT5H SUPT6H SUSD5 SVIL SWT1 SYAP1 SYDE2 SYMPK SYNJ1 SYNJ2 SYNJ2BP SYNM SYNPO SYNPO2 SYNRG SZRD1 TAB2 TAB3 TACC1 TACC2 TAF10 TAF12 TAF15 TAF3 TAF6 TAF7 TAF9B TAGLN2 TALDO1 TANC1 TANK TAOK3 TAPT1 TARBP2 TASOR TBC1D10B TBC1D14 TBC1D2 TBC1D22A TBC1D25 TBC1D2B TBC1D4 TBC1D5 TBC1D9B TBKBP1 TBX3 TCEA1 TCF20 TCOF1 TCP11L2 TERF2 TERF2IP TEX2 TEX264 TFE3 TFEB TFG TFIP11 TFPT TGFB1I1 TGIF1 TGM1 TGOLN2 THOC2 THRAP3 THRSP THUMPD1 TIMM13 TJAP1 TJP1 TJP2 TJP3 TKFC TLE4 TLN1 TLN2 TMC8 TMCC3 TMEM115 TMEM131 TMEM176B TMEM209 TMEM230 TMEM245 TMEM51 TMEM63B TMF1 TMPO TMSB4X TMUB1 TMX1 TMX4 TNC TNIK TNIP2 TNRC18 TNRC6A TNRC6B TNRC6C TNS1 TNS2 TOB2 TOM1 TOM1L1 TOMM20 TOMM22 TOMM34 TOMM70 TOP1 TOP2A TOP2B TOPORS TOR1AIP1 TOR1AIP2 TOX4 TP53BP1 TP53BP2 TP53I11 TPD52L2 TPI1 TPM1 TPPP TPR TPX2 TRA2A TRA2B TRADD TRAFD1 TRAPPC12 TRAPPC8 TRIM24 TRIM28 TRIM47 TRIO TRIOBP TRIP10 TRIP11 TRIP12 TRMT10A TRMT2A TSC22D2 TSC22D4 TSEN2 TSLIG3C TSSC4 TTC39A TTC39B TTC7A TTF1 TTYH2 TTYH3 TUBA1C TUFM TUT7 TVP23B TXLNA TXLNG TXNL1 TYMP U2AF2 U2SURP UACA UBA2 UBA5 UBAP2L UBE2J1 UBE2N UBE2O UBE2Z UBE4B UBIAD1 UBL7 UBN1 UBN2 UBQLN1 UBR4 UBR5 UBXN1 UBXN4 UFD1 UFL1 UGDH UIMC1 ULK1 UNC119 UNK UPB1 UPF1 UPF2 UPF3B UQCRH URI1 USO1 USP10 USP14 USP15 USP19 USP20 USP24 USP34 USP4 USP45 USP47 USP5 USP7 USP8 USP9X UTP14A UTP18 UTP3 UTRN VAMP3 VAMP4 VAPA VASP VCF1 VCL VCPIP1 VDAC1 VIM VIPAS39 VIPR1 VIT VPS13D VPS26B VPS33B VPS51 WAC WAPL WASF1 WASF2 WASHC1 WASHC2C WBP11 WDR20 WDR33 WDR44 WDR70 WFS1 WIPF1 WIPI2 WIZ WNK1 WRAP53 WWC3 XPA XPC XPO4 XPO6 XRCC1 XRCC4 XRN2 YAP1 YBX1 YBX3 YJU2 YTHDC1 YTHDC2 YTHDF2 YY1 ZBTB20 ZC3H11A ZC3H13 ZC3H14 ZC3H18 ZC3H4 ZC3HAV1 ZC3HC1 ZCCHC17 ZCCHC2 ZCCHC8 ZDHHC5 ZEB1 ZEB2 ZFAND5 ZFAND6 ZFHX3 ZFP36 ZFP36L1 ZFP91 ZFPM1 ZFR ZFYVE16 ZFYVE19 ZHX1 ZKSCAN1 ZKSCAN3 ZMYM3 ZMYM4 ZMYND8 ZNF148 ZNF219 ZNF318 ZNF496 ZNF639 ZNF830 ZNHIT3 ZNRF2 ZRANB2 ZSCAN21 ZWINT ZYX ZZEF1
Column: 41467_2024_52703_MOESM4_ESM.xlsx-Results-Gene_names

Genes (260): AAK1 ACVR1 ACVR1B ACVR2A ACVR2B AKT1 AKT2 AKT3 ATM ATR AURKA BCKDK BMP2K BMPR1A BMPR1B BMPR2 BRAF BRSK1 BRSK2 BUB1 CAMK1D CAMK1G CAMK2A CAMK2B CAMK2D CAMK2G CAMK4 CAMKK1 CAMKK2 CDC42BPA CDC42BPB CDC7 CDK1 CDK10 CDK12 CDK13 CDK14 CDK16 CDK17 CDK18 CDK19 CDK2 CDK3 CDK4 CDK5 CDK6 CDK7 CDK8 CDK9 CDKL1 CDKL5 CHEK1 CHEK2 CHUK CILK1 CIT CLK1 CLK2 CLK3 CLK4 CSNK2A1 CSNK2A2 DAPK1 DAPK2 DAPK3 DCLK1 DCLK2 DSTYK DYRK1A DYRK1B DYRK2 DYRK3 DYRK4 EEF2K EIF2AK1 EIF2AK2 EIF2AK3 EIF2AK4 ERN1 FAM20C GAK GCK GRK1 GRK2 GRK3 GRK4 GRK5 GRK6 GRK7 GSK3A GSK3B HASPIN HIPK1 HIPK2 HIPK3 HIPK4 HUNK IKBKB IKBKE IRAK1 IRAK4 LATS1 LATS2 LRRK2 MAK MAP2K1 MAP2K2 MAP2K5 MAP3K1 MAP3K10 MAP3K11 MAP3K15 MAP3K19 MAP3K2 MAP3K20 MAP3K21 MAP3K3 MAP3K5 MAP3K6 MAP3K9 MAP4K1 MAP4K4 MAP4K5 MAPK1 MAPK10 MAPK11 MAPK15 MAPK3 MAPK7 MAPK8 MAPK9 MAPKAPK2 MAPKAPK3 MAPKAPK5 MARK1 MARK2 MARK3 MARK4 MASTL MELK MINK1 MKNK1 MKNK2 MOK MOS MST1 MTOR MYLK4 MYO3A MYO3B NEK1 NEK11 NEK2 NEK3 NEK4 NEK5 NEK6 NEK7 NEK8 NEK9 NIM1K NLK NUAK1 NUAK2 OSR1 PAK1 PAK2 PAK3 PAK4 PAK5 PAK6 PASK PBK PDK1 PHKG1 PHKG2 PIM1 PIM2 PIM3 PINK1 PKN1 PKN2 PKN3 PLK1 PLK2 PLK3 PLK4 PRKACA PRKACB PRKCA PRKCB PRKCD PRKCE PRKCG PRKCI PRKD1 PRKD2 PRKD3 PRKDC PRKG1 PRKG2 PRKX RAF1 RIPK1 RIPK2 RIPK3 RIPK4 ROCK1 ROCK2 RPS6KA2 RPS6KA3 RPS6KA4 RPS6KA5 RPS6KA6 SBK1 SGK1 SGK3 SIK2 SIK3 SLK SMG1 SNRK SRPK1 SRPK2 SRPK3 STK10 STK11 STK17A STK24 STK25 STK26 STK3 STK32B STK32C STK33 STK38L TAOK2 TBK1 TGFBR1 TGFBR2 TLK1 TLK2 TNIK TP53RK TRPM6 TRPM7 TSSK1B TSSK2 TSSK6 TTBK1 TTBK2 TTK UHMK1 ULK1 ULK2 VRK1 VRK2 WNK1 WNK3 WNK4
Column: 41467_2024_52703_MOESM5_ESM.xlsx-2min-Unnamed_0; 41467_2024_52703_MOESM5_ESM.xlsx-8min-Unnamed_0; 41467_2024_52703_MOESM5_ESM.xlsx-32min-Unnamed_0

Paper: PMC11436942
